Paper: PMC11345695
Source: Rummagene, which extracts columns of genes from supplementary tables. Genes are given as human symbols even where the study used another organism, and not in the table's order.

Column: mmc1.pdf-13-Unnamed_0; mmc2.pdf-11-Unnamed_0
Genes (5): GAPDH GPX4 PDK4 PTGS2 TFRC
